Paper: PMC11512568 (part 1 of 4)
Source: Rummagene, which extracts columns of genes from supplementary tables. Genes are given as human symbols even where the study used another organism, and not in the table's order.

Column: iovs-65-12-40_s002.pdf-2-Antibody
Genes (5): ALDH3A1, PAX6, WNK2, CLU, KRT14

Column: iovs-65-12-40_s002.pdf-3-Human_Primers
Genes (6): GAPDH, KRT12, CLU, ALDH3A1, PAX6, WNK2

Column: iovs-65-12-40_s003.xlsx-LSC_lowerthan_CEC-SYMBOL
Genes (1106): CSF1, PARP9, NINL, SLC60A1, CA11, FGF2, DUOXA2, ENPP5, GBP2, IDUA, CRYAB, GALNT7, LRRC32, ZNF641, RBPMS, PYHIN1, ENPP4, CLDN3, CHST14, ZNF253, SNCAIP, GRAMD1B, CLIC6, STS, ZC3H12A, CPNE4, MAP3K5, CHRNA7, NOS2, PATZ1, PTPRH, PCDH10, KCNS1, PPARGC1A, TRIM69, ZBTB44, PSMB8, CTSB, EPHA5, IFIT2, BATF2, TAPBPL, BCAS1, TMEM116, HSD17B2, CCNDBP1, IQSEC3, FMN1, PLAAT3, DOC2B, POU2AF3, COL4A3, S100A7, SLC2A10, RHPN1, ETV6, TBC1D9, ETV7, FADS3, PAPLN, FAM107A, C2, HIC1, NMI, TRPM8, SORBS1, H2AC6, GNS, JDP2, CXCL6, RAB37, ALCAM, TF, SYNE4, DPP10, GDF11, SOD2, RNF152, HSPG2, ST3GAL2, TNS3, NOL4L, TNFSF13, SLC40A1, FBP1, FMO1, ITGA1, LRG1, WNT10A, IYD, RPH3AL, CYP27A1, APOD, CLIC5, ARHGAP31, SUSD1, C1R, NCAM2, EPB41L1, B3GNT6, PGPEP1, SLC16A7, CD74, SLC2A12, NDRG4, CEACAM5, CXCL10, ANTXR1, FAM117A, ABCA7, ISYNA1, LIPT2, PIK3R3, MSI2, PRRX2, MT-CYB, INSYN2A, TMTC1, GDE1, S1PR1, USP13, CLDN16, TBCK, BAG1, SALL1, MPDZ, PPM1L, ZMIZ2, CD55, SIRPB1, TRIM2, BEX2, SLC7A7, ARHGAP26, CCDC88C, ALOX5, PDZRN3, IQCE, ST8SIA1, THEM6, COL4A5, PATL2, ZNF648, ZNF225, EPHX1, QPCT, CXCL17, FUT2, CFB, BID, TNIP3, COQ8A, ADGRB2, FBXO34, RDH10, MICOS10, ATP23, NEO1, CPAMD8, ZNF195, TNFSF15, CORO2B, GCNT3, CLCN4, SHC4, CAPN14, ABCA13, TLCD4, PLXDC1, ARHGAP44, IRAK3, SNPH, HSPA1A, ACTR3C, LGMN, CEACAM1, SEMA3A, POGLUT1, BTD, TCF7L2, GPR37, CTSC, CDH2, ABCA1, SHC2, SDK2, CNTNAP3B, VANGL2, CHDH, MECOM, ZNF469, CXXC5, CLDN1, MYL9, MEGF8, ABCA2, PSAP, S1PR3, MANSC1, CCDC60, GLRX, RBP1, REC8, TRIB2, FRAS1, LGALS8, RARRES1, CREG1, SELENOP, IL18R1, BIRC3, GLT8D2, GALNT1, PDGFD, CACHD1, ZNF605, FTL, ARL6IP5, MAP6, GUCY1A2, ADGRL1, PKN1, EVC, WNT4, DHRS9, LOXL4, DPYSL3, CLIP2, ERN2, ODAPH, HECW1, CECR2, DOK1, SLC25A20, TLR1, TNC, TMEM178B, SLC43A2, CCNJL, MX2, DHX58, CROT, PCLO, NFATC4, CCDC102A, ZBTB7C, PLEKHB1, DNALI1, SLC25A29, TIGAR, SCPEP1, LXN, GULP1, SMOC1, HLA-C, ZNF385C, SLC15A1, AKR1B1, TNFRSF11A, PRKAR2B, CCL20, DRC10, ZFP14, SEZ6L2, LMO2, CXCL8, SOX21, SACK1E, MMP19, VWCE, CARD11, IER5L, RND1, STAT1, CLDN10, KDR, TSPAN12, SLC26A11, PCDHB13, SMARCA1, INSR, IGFBP3, MAPK8IP1, GABRB2, IL19, LDLRAD4, COL8A1, DTX1, CREB3L1, IGFBP4, GPX7, ATP1B1, IL34, CBLB, ANKK1, CEACAM6, PRKAB1, GPR143, NOX4, LUM, CLU, PRRT3, NLRC5, MOCOS, SAA2, ZSCAN2, PDE9A, CXCL11, RHBDL3, UBE2L6, RBBP8, IL4I1, TLE2, EPHB2, SYTL2, KANK2, CYP24A1, TSPAN6, DPYD, LRRN1, GSR, ORMDL3, HS6ST1, GPR85, PTCHD4, BRINP1, LPA, GRIN2A, CRACR2B, ISG15, MUC5B, GLUL, PIGR, HEXD, ITIH5, SPRY1, RTL6, RNF114, HERC6, GSDMD, CHST6, ZKSCAN7, OLFM4, VAV1, MFGE8, SESN1, PLPP1, AP3B2, MCC, TNFSF10, YPEL2, MMP7, GBP3, NFKBIE, AMIGO2, SMPDL3B, LRRC61, FER1L6, PLEKHA4, SHISAL1, CDH6, ZNF552, TAP1, SSC5D, SYT17, PLA2G15, TSPAN33, TMEM138, PCMTD1, ENTPD7, EDIL3, DOK7, CNTN4, ANKRD6, RCAN2, STAT4, PBXIP1, GLIS2, ST6GAL1, ANK1, PNMA8A, CYB561A3, MYO5C, WDR81, PLA2G4C, IL17REL, P4HTM, CTSF, SULF2, RNF213, GNPDA1, ZFYVE26, ZNFX1, PCDHAC1, EGFL6, S100A7A, FHDC1, RAB29, PNPLA7, VMO1, TMEM8B, CADPS2, NGFR, SERPINB11, SMO, TRPM3, CCDC24, DYRK2, OBSL1, PADI1, ARRB1, BMF, PEX6, IFNGR1, MFF, NINJ1, RRAGB, DAGLA, ISCU, CBFA2T3, PCOLCE2, BBC3, ZNF117, PPM1K, ADAM28, TMPRSS4, SLC15A2, SLC9A8, MAPK8IP2, TNFRSF14, OAS1, MET, FAM107B, SNAPC5, GPR37L1, CXXC4, BAALC, ELFN1, SPOCK2, FOXA1, MUC16, EHD3, OPN3, MID1, FAS, TRANK1, PSMB10, ATP13A4, NID1, SLC16A4, DRAM1, PBX1, CD70, MYRF, GABRE, RPP25, MYEOV, TEX9, TP53, ITGB6, EMC10, FAXDC2, RRM2B, FUT6, AGR2, CAPN5, EDARADD, MME, COXFA4L3, ARSB, SLC12A8, BTN3A3, CALML3, KLHDC7B, CPD, MMP11, KCNS3, CHKA, RRAGD, BICDL1, PML, TFEC, NDRG2, IRX6, HCLS1, B3GNT7, CTNNA3, SYNPO2, MMP12, SALL2, ZNF570, RASAL1, CCDC8, FIBIN, FOXC1, SLC4A4, PELI2, PODN, LZTS3, LTF, ASB13, NFAM1, OSBP2, ATF7IP2, RNF207, RASSF6, MGAT3, CFTR, GABBR2, GBP4, TSPAN3, EDA2R, CYFIP2, PRKAA2, RASSF4, MYLK, ATM, CDIP1, ADA2, MAN1A1, TMEM169, CLCA4, HGD, CREBRF, EFNB3, FNDC3B, SAT1, BBLN, RFX5, ZDHHC2, ATOSA, TMEM217, ZNF827, IL7, GLIS3, INPP5D, ZBTB46, CYP26A1, CYP4V2, TMEM63A, SAA4, GRAMD2B, KIF6, FBLN2, SUOX, N4BP2L1, AWAT2, STOM, MUC1, COL5A2, HHAT, FMO4, EPHX3, MUC4, GCHFR, ARHGEF10L, KRT8, SLC6A14, EEIG1, SRRM3, PLG, SPECC1, LAMP3, LARGE2, KMO, HLA-B, ALPK3, ICAM1, MMP15, KCNE3, SORBS2, PLEKHF1, TRIM47, PF4V1, JCAD, CCDC106, PIK3CG, GMPR, GPC6, FAM163A, HMOX1, RAMP1, ANGPT1, CTSO, LRIG3, JADE2, CEACAM7, PALM, MGAT4A, CARD9, SLC37A1, SCARA3, HERC5, NKAIN4, CDKN2B, MDK, DTX4, DIO2, PLIN2, MDM2, TSPAN1, C2CD2, PON2, DPP4, ITGAV, ORAI3, ZFP41, POU2AF1, SLFN12, LY6E, VNN2, ZP3, SIGIRR, NBEA, PGCKA1, FBXO32, DDIT4L, FBXO2, MITF, RND2, B4GALT5, TNFRSF10C, DENND2B, TNIK, SCARB2, IFIT3, LRPAP1, CX3CL1, RNASEL, RTP4, PLEKHG7, PXYLP1, SYTL5, PSEN2, NHERF2, ACE2, APOL1, IKBKE, SLC30A4-AS1, SUSD6, SEMA3E, BTN3A1, FUCA1, APOL3, ANGPTL7, VASH1, ZNF302, NRP1, MRC2, PROM1, IFI44L, CD14, DAAM2, CLEC7A, CHL1, ANXA10, MEIS2, NES, ERO1B, GNPTAB, HMGCS2, ATOH8, OSBPL7, CDC50B, FUT4, KLHL5, SLC5A8, VPS13C, LAMA1, IRF1, TP53I11, CDKN2A, SAMHD1, H2BC5, SOBP, ERMP1, BMP3, THBS4, ARMCX3, RCBTB1, IFIT1, SYTL3, DENND3, TIGD2, MASP1, ADGRL3, SVOPL, MLPH, PHLDB1, PSCA, SPON1, GPRC5B, CXCL9, ADGRF5, UTP14C, PARM1, C20orf96, SGPP2, GUCY1B1, ACP2, SLC48A1, TP53INP1, NEURL3, CA8, WFDC2, CRYM, MMP2, OLFML3, GPNMB, B2M, SPMIP4, MICALL2, SIX4, LRMDA, IGFBP7, GK, PRMT6, CTSH, TCN2, PHTF1, TMOD1, UNC13C, LHFPL2, IDO1, SP140, CD274, CLCN7, MARK1, PLLP, LYPD6B, GTF2IRD2, CCDC69, FHOD3, EYA2, IFIT5, CACNA1D, ATP9A, SYT3, SLC29A3, FAAH2, REPS2, SLC7A6, TRIM8, CTHRC1, FYB2, PROC, SUCO, TRIM31, ABCD1, ATP10B, ZNF618, SRD5A3, SAMD12, KYNU, MOGAT2, SLC11A2, CMTM3, PLA2G2A, CSGALNACT1, KCNF1, HSD17B14, RALGAPA2, IFITM3, CGNL1, ABCC4, TMEM38A, PUS10, TTC28, PRSS12, PLIN4, MR1, TXNRD1, LYN, DUOX2, TFPI, SLC26A4, TTC38, SPR, CORO2A, NEU1, UNC5C, TMEM98, NALF2, FAM13B, C2CD4A, PSMB9, RYR1, PDE4A, FOLH1, EFCAB5, PARP14, LYPD1, PPM1H, KIF26B, CNNM2, HIBADH, SMAD1, ZNF211, SLC6A20, NEDD9, RAB26, SLC16A12, ZNF154, ZNF713, STON1, RHEX, TMC6, MUC20, SERPINA1, COL4A4, TLR2, GASK1B, ARHGEF40, IGSF5, PTPRG, OASL, HAPLN3, WLS, CPT1A, TAPBP, WNK2, TNFAIP2, ROS1, SLC35C1, HEXB, GPCPD1, UBA7, TRIM55, ELOVL3, MEX3A, MFSD1, PRSS22, PTGDR, NOX1, PON3, TMC5, IGFBP5, CASP9, DDAH2, PLEKHS1, RNF150, CFI, ALDH5A1, CEL, RASGRP1, RHOBTB3, RTL5, ADD3, ZNF467, SLC12A2, SLC12A7, ADGRL2, PLPP2, MCHR1, GLMP, ERBB4, DTX3, ARSI, FKBP7, BEND6, SYNRG, LPCAT3, SLC46A3, DLG4, JAK3, OBSCN, HIF1A, PRICKLE4, GDF15, CXCL13, KITLG, GALM, SLC46A1, SLC38A11, PPBP, DGLUCY, AKR1A1, SQSTM1, CPE, DIO3, DOCK8, PDZK1IP1, MIMS2, KIAA0513, GGA2, ZNF517, CHADL, TPCN1, OGFRL1, MAN2B2, H3C6, TCF7, PXDN, CAPN13, LOC102724197, CNNM3, SAA1, CASP10, PLXND1, NTRK2, RAB17, GGT1, ZMAT3, BPIFA1, PLXDC2, CCNO, NUDT16, CCPG1, GLB1, WDFY4, XPR1, NQO1, AMOT, KLHL24, SIX5, PCDH7, H3C4, TJP3, STK38, LGALS9, MTNR1A, PIP, SPATA18, GOLM1, SERPINB4, DISP3, BTC, ALDH3B1, GPX4, GPRC5C, CYP7B1, TEAD2, DHRS3, SCCPDH, CACNA2D1, COMP, CPT2, AMIGO1, RERG, SATB1, IFITM1, STAT5A, SELENBP1, TMEM132D, FRK, TMEM150A, SRL, HNMT, IL32, PRUNE2, VWA2, H4C8, CIMAP1B, GOLM2, LIF, ZNF134, PTPRU, ORAI2, NPL, ZG16B, MRAS, SLC1A1, ZNF69, SLC52A3, SLC15A3, BCL2L11, CXCL1, ZFHX2, OCEL1, PLPP3, STAT2, SYT12, ZNF319, SLC2A11, PIK3IP1, LYPD2, SLC34A2, ZFHX4, BST2, BHLHE41, ZDHHC23, LTBP3, APOL2, LYPD6, ZNF704, LRP1B, ERICH5, GPC4, SEMA5B, MPPED2, NHLH2, CLSTN2, SOSTDC1, SLC44A4, SLC27A2, SLC5A1, ZC3H12C, MVB12B, SEMA5A, CYBA, MMP13, PCDH20, EPS8, SLC18B1, GPX2, CCND2, LIFR, SLC7A2, TK2, FRAT1, LCN2, GATA3, ADGRG7, HSH2D, MSMB, APOE, VNN1, SLC12A5, IFIH1, ECHDC1, NMB, H2BC12, ENTPD4, NSUN7, PABPC1L, BRI3, BMERB1, PDE5A, CHST4, H1-2, FAM131B, RARB, ZNF260, ACER2, SLC1A3, CDC42EP3, ACACB, BDH2, RESF1, BCL2L14, C3, FMO5, FAM117B, CFH, FAP, ADAMTS7, CTSS, ARFGEF3, FAM20A, RILPL2, ANKRD65, UNC93B1, KCNC4, C1S, RHBDD3, SPON2, AQP5, NTN1, SLC45A4, SPDEF, RASGRF1, GALNT12, RFK, CMYA5, TMCO4, NMNAT2, NCMAP, TPK1, TMEM106B, TMEM37, HKDC1, IRAK2, PTN, TRIM22, GHR, B3GALT5, BEND7, ABHD4, NPTXR, TM7SF3, PNKD, ILDR1, PCDHGA4, ELF3, TMEM229B, TSPAN11, CLSTN3, ALDH1A1, OAS2, FCGBP, SEL1L3, FILIP1L, KLHL30, PRICKLE1, CXCL16, CTSA, MYLIP, IL1R1, CBLN3, ARMC7, GMDS, FTH1, ZNF780A, CYP39A1, CCDC88B, PPP1R12B

Column: iovs-65-12-40_s003.xlsx-LSC_lowerthan_CEC-ID
Genes (1091): ELOVL3, FAM117B, RFX5, CEACAM1, IGSF5, MYO5C, SALL1, ERO1B, CLDN16, APOE, GOLM1, ANK1, OGFRL1, RCBTB1, SLC15A2, JADE2, PBXIP1, ELFN1, SLC45A4, TMEM116, PELI2, ZNF648, TCF7, NOS2, BEX2, ARSI, KYNU, RALGAPA2, ALDH5A1, H2BC5, CORO2B, MAN1A1, GABRB2, CTSS, ZNF225, GPRC5C, MUC16, ALPK3, MCHR1, SUCO, KLHL24, ZFP41, PLIN2, ETV7, MYEOV, MUC1, CTSC, EYA2, PLA2G4C, TRIM47, ODAPH, PBX1, OBSCN, TLR2, GLIS3, SATB1, GDE1, ZP3, PAPLN, LYPD2, C2, RHOBTB3, TRIM8, SYNE4, TMEM217, WFDC2, CPAMD8, APOL1, WLS, ITIH5, HIBADH, LXN, NQO1, PLEKHA4, STAT2, CHST14, ATP10B, C3, BDH2, TAP1, S100A7A, CTHRC1, ATP13A4, PTN, SLC16A12, GUCY1A2, ARHGAP31, ZNF641, GLRX, PLXND1, PSAP, SAA1, MMP13, UTP14C, PPP1R12B, ARHGEF10L, PDZRN3, TLR1, TSPAN6, MAP6, SLC9A8, PLIN4, TRPM8, RPP25, CHST6, RBPMS, BAALC, SCCPDH, NPL, EPB41L1, IGFBP4, DTX1, CREBRF, TMEM37, ARHGAP26, BTN3A3, SPATA18, ZNF704, ACER2, ZNF253, CXCL9, NINJ1, ITGAV, CRYAB, CLIP2, MFF, PSMB10, CLCN4, CBLN3, SLC48A1, IL7, SORBS2, IDO1, SLC1A3, MYL9, BBLN, COL4A5, H2AC6, GBP4, MMP19, LRIG3, LAMA1, SERPINA1, RAB26, TSPAN33, FIBIN, GMDS, PARP14, DDIT4L, IQCE, LRRC61, PRRX2, DAAM2, SLC15A1, NTN1, GSDMD, THEM6, PXYLP1, GSR, PYHIN1, FTL, PCLO, GNS, ZFP14, NOL4L, TPK1, SYT12, TMEM132D, PIK3CG, LDLRAD4, EDARADD, DTX4, ADGRF5, SLC34A2, ALDH3B1, BICDL1, KIF26B, PLPP1, EPHB2, PIP, TP53INP1, SHC2, ZNF605, HERC6, EHD3, ZNF827, CD14, GALNT12, BATF2, APOL2, TSPAN3, ADAM28, SLC7A7, SLC15A3, OSBP2, B2M, CTNNA3, CACNA1D, PRKAB1, SLC1A1, OLFM4, FTH1, IGFBP3, CBFA2T3, FMO4, RARB, ZNF467, PODN, ZNF154, CTSB, PLPP3, BTD, ZNF260, MVB12B, CCNJL, ZNF618, SYTL5, RPH3AL, CYBA, ENPP4, RHPN1, COL4A3, PNPLA7, ABCA7, SLC18B1, LIPT2, ANXA10, NKAIN4, PCDH10, NHERF2, SIX5, ZDHHC23, CAPN13, RRM2B, FHOD3, ISYNA1, GASK1B, B4GALT5, FAM163A, CTSO, PON3, CLDN1, SLC35C1, MSI2, ARHGEF40, SLC16A7, GLB1, HIF1A, RRAGD, PHLDB1, TNC, PRMT6, CPD, BMP3, TBC1D9, ARL6IP5, H1-2, DOK7, GPX4, LRP1B, MMP11, MECOM, CHRNA7, IYD, CARD9, RESF1, PATL2, ANKK1, NPTXR, ATOH8, OSBPL7, HEXB, ERMP1, ATF7IP2, DNALI1, BRINP1, RNF207, PSMB9, FUT2, MAPK8IP2, ATP9A, NFATC4, TIGAR, ADGRL3, SLC40A1, KCNS3, CXCL6, TTC28, PSCA, PROM1, CHKA, FKBP7, GNPTAB, VPS13C, MYLIP, SVOPL, EGFL6, XPR1, SMPDL3B, BPIFA1, UBA7, SRRM3, SLC5A1, DPYD, SPON2, CFTR, MITF, MYLK, NDRG2, CNTN4, STK38, ANTXR1, TNFRSF11A, CD274, ZNFX1, CORO2A, CGNL1, EMC10, ADD3, CBLB, FAS, NRP1, HSD17B14, SLC25A29, SLFN12, MYRF, MEIS2, PRRT3, ZNF385C, EVC, ZMIZ2, SYTL3, PPBP, PNMA8A, ROS1, OASL, GPC6, REPS2, CREG1, PIGR, PCDHB13, ACE2, ST6GAL1, PRKAR2B, PCOLCE2, SNAPC5, ARHGAP44, INSR, IDUA, LRPAP1, SLC4A4, ADGRB2, IL34, TM7SF3, TMEM138, GDF11, NEO1, ABHD4, SIRPB1, ZNF195, SALL2, RASGRF1, IQSEC3, TMPRSS4, CDKN2B, GOLM2, FGF2, KLHL30, TMEM229B, TMEM150A, ORAI2, PLEKHG7, SMARCA1, HEXD, FNDC3B, MFGE8, ZFYVE26, LMO2, ASB13, GPNMB, ARMCX3, RNF213, PADI1, GLUL, CXCL11, LCN2, ALDH1A1, UNC5C, IFIT3, MICALL2, DTX3, TIGD2, ILDR1, REC8, PLEKHS1, PLLP, EDIL3, CFI, ABCA2, FUCA1, GALNT1, FER1L6, LGMN, AMIGO2, CCND2, KIF6, CACHD1, ITGA1, TRIM31, C1S, FYB2, COL5A2, CCNO, DIO2, GPR37, BTC, NINL, SNCAIP, KLHL5, CXCL17, CXCL16, RAMP1, ZMAT3, CTSH, NMB, ITGB6, TFEC, KMO, DPP10, SCPEP1, SLC5A8, HECW1, SPR, TRIM22, WNT10A, SLC46A3, VWCE, ABCA1, MMP7, ZSCAN2, TMEM106B, ARMC7, IRF1, SLC12A2, IRX6, RNF114, PTGDR, AWAT2, COQ8A, RASSF6, OCEL1, S100A7, CDH2, GPX7, TMTC1, ISG15, CLIC5, PLEKHB1, PRICKLE1, WDR81, PPARGC1A, CYP4V2, FBLN2, KLHDC7B, GALM, CNNM3, CCDC106, PABPC1L, ADGRL2, CX3CL1, GABBR2, TRIM69, SIGIRR, POU2AF3, TLCD4, ZNF134, SERPINB4, COL4A4, PLG, AP3B2, H3C4, MARK1, LIFR, SIX4, LGALS9, MAN2B2, H4C8, FADS3, PLXDC1, MUC4, CPT2, ACTR3C, IGFBP5, PLXDC2, ZBTB7C, MTNR1A, TMEM98, GRAMD2B, LARGE2, DRC10, CLCN7, PDE9A, NFAM1, DGLUCY, S1PR3, MMP15, SAT1, IL32, SEMA5B, SLC6A20, IFNGR1, DIO3, EEIG1, GPCPD1, SPMIP4, KANK2, NUDT16, SLC44A4, BEND6, NMI, CEL, GCNT3, BAG1, IFIT1, FMO1, FOXA1, CCDC8, SLC7A2, IER5L, PCDH7, B3GALT5, DHX58, JAK3, NLRC5, PTPRG, EPHX1, GLT8D2, EFNB3, HLA-C, NID1, SAA4, RILPL2, HKDC1, B3GNT7, PPM1H, PIK3R3, IL18R1, HGD, ERBB4, CAPN14, CTSF, CCDC88B, BHLHE41, HLA-B, CFH, TNFSF15, ABCD1, PKN1, TRIM2, GULP1, CLCA4, AKR1A1, TMEM8B, PTPRH, SLC43A2, DENND2B, ACACB, FBXO32, LIF, PNKD, SMO, CLSTN2, RYR1, ZNF211, TNFSF13, ANKRD65, BEND7, CACNA2D1, RHBDL3, TEX9, DPP4, PF4V1, MGAT4A, ZNF469, VNN2, ETV6, MPDZ, UBE2L6, HNMT, INSYN2A, ACP2, RDH10, RASGRP1, ZC3H12A, AMIGO1, FAM107B, CXCL1, PDGFD, IL19, PEX6, CHADL, ZNF780A, SAA2, SEMA5A, INPP5D, DDAH2, RCAN2, MUC20, STOM, SPDEF, BID, ADA2, PCMTD1, NFKBIE, PLA2G15, SESN1, SLC60A1, MGAM2, CYP7B1, PTPRU, SHISAL1, TFPI, STAT1, SYNPO2, PDE5A, EPHX3, TP53, TCN2, TSPAN12, CA11, CNTNAP3B, SLC16A4, HHAT, CADPS2, CPE, NGFR, CDC42EP3, PATZ1, CHST4, SLC52A3, MIMS2, RTP4, CASP10, ZNF69, KCNC4, HMOX1, SLC12A7, CLIC6, FUT4, CXXC4, SCARB2, MPPED2, VWA2, NBEA, CECR2, SUOX, SUSD6, GGT1, IRAK2, CMTM3, ALCAM, HAPLN3, OLFML3, SULF2, VANGL2, PGCKA1, EFCAB5, NHLH2, TSPAN11, BTN3A1, SYTL2, POGLUT1, ANGPTL7, SLC46A1, HSPA1A, CCDC69, IFIT2, IFIH1, LUM, SHC4, AGR2, UNC13C, RAB29, EDA2R, RTL5, CREB3L1, ARFGEF3, TK2, FAM117A, MET, SP140, FMO5, POU2AF1, LRRN1, BMF, CXXC5, TRIM55, TNFRSF14, ST3GAL2, IL4I1, TPCN1, NEURL3, PDZK1IP1, NDRG4, IFITM1, B3GNT6, NCMAP, DHRS3, HERC5, CHDH, HS6ST1, CALML3, RHBDD3, GTF2IRD2, ERICH5, CCDC88C, LYPD6, DOC2B, KCNF1, ADGRL1, MR1, CCDC24, BBC3, TNFSF10, CTSA, ATOSA, PPM1L, PSMB8, RASAL1, CXCL10, PDE4A, TMEM178B, OAS1, PARP9, PLPP2, GALNT7, ATM, ABCC4, ICAM1, FAM131B, SLC2A11, JDP2, GCHFR, SRL, RND1, ENTPD7, TNS3, TMOD1, SLC38A11, ZG16B, ORAI3, DHRS9, CMYA5, TNFRSF10C, NEDD9, NES, GLMP, SLC37A1, MRC2, CFB, FMN1, COMP, IRAK3, SSC5D, ZC3H12C, GGA2, FHDC1, CARD11, RASSF4, PSEN2, CEACAM6, CXCL8, APOD, DOCK8, NMNAT2, TMEM38A, CROT, NTRK2, TP53I11, SPECC1, BCL2L14, SELENBP1, JCAD, USP13, CNNM2, SACK1E, SCARA3, C20orf96, EPS8, DENND3, RND2, PALM, TCF7L2, BRI3, GPR37L1, CPT1A, SPRY1, TNIP3, PCDHGA4, IFIT5, MFSD1, CSF1, HIC1, FOLH1, RNF152, CXCL13, GHR, DAGLA, C2CD2, SAMD12, CCPG1, ZFHX2, EPHA5, QPCT, LTF, COL8A1, AQP5, HCLS1, CDC50B, FAAH2, CYFIP2, MOCOS, VAV1, CLSTN3, DUOXA2, VNN1, P4HTM, HSD17B2, CEACAM5, IL17REL, SNPH, STON1, TRANK1, NCAM2, ZFHX4, RFK, GLIS2, ELF3, PRUNE2, ENTPD4, ZNF570, TNFAIP2, ZNF552, SLC2A12, ENPP5, ALOX5, LYPD6B, ISCU, TEAD2, ARRB1, ATP23, CCDC102A, MMP2, FOXC1, CA8, TMEM169, CYP26A1, CIMAP1B, MUC5B, CCL20, COXFA4L3, MRAS, STS, KITLG, FAP, TXNRD1, TF, LOXL4, LAMP3, ANKRD6, LYPD1, RRAGB, CPNE4, CASP9, GNPDA1, ZKSCAN7, YPEL2, LRRC32, TLE2, CDIP1, MDK, MID1, LINC02798, WNT4, GPX2, SLC12A8, PGPEP1, LTBP3, CYP39A1, RAB17, NALF2, GBP3, NSUN7, CD70, HMGCS2, PCDHAC1, SORBS1, SLC11A2, DPYSL3, TNIK, PRKAA2, MCC, KIAA0513, SEL1L3, HSH2D, GRIN2A, OAS2, SYT3, CAPN5, FRAT1, MEX3A, GBP2, HSPG2, KCNS1, SLC7A6, LYN, LRG1, GPC4, SLC2A10, NOX4, IFITM3, BMERB1, MAPK8IP1, MICOS10, SLC12A5, PRSS22, GMPR, CCDC60, ORMDL3, FAM13B, RNASEL, PLEKHF1, SLC26A11, SLC29A3, GUCY1B1, ARSB, TAPBP, BCAS1, PARM1, SMAD1, RBBP8, PHTF1, WDFY4, PXDN, GDF15, MOGAT2, RBP1, STAT4, LPA, TMEM63A, LY6E, KCNE3, PML, MLPH, SEMA3A, PUS10, SYT17, RNF150, ECHDC1, TRPM3, FBXO34, WNK2, TBCK, UNC93B1, AKR1B1, SLC25A20, ADAMTS7, FAM20A, SLC27A2, FBP1, ZNF517, ATP1B1, RARRES1, FAXDC2, GPR143, LZTS3, RERG, ERN2, CDKN2A, GABRE, TAPBPL, PLA2G2A, CEACAM7, DOK1, ZBTB46, ZDHHC2, SERPINB11, TTC38, GPR85, ABCA13, THBS4, MASP1, KDR, IL1R1, CLU, ANGPT1, ADGRG7, STAT5A, CRACR2B, MDM2, BST2, PIK3IP1, AMOT, MME, PPM1K, APOL3, SMOC1, TSPAN1, ZNF302, ZNF713, BIRC3, SQSTM1, BCL2L11, LPCAT3, SGPP2, SDK2, SLC26A4, GRAMD1B, C1R, GK, IFI44L, SOX21, CCNDBP1, ZBTB44, NEU1, CLDN3, FRK, SOSTDC1, FBXO2, ST8SIA1, OBSL1, GPRC5B, CLDN10, FUT6, KRT8, GATA3, TJP3, DUOX2, DISP3, LGALS8, C2CD4A, SAMHD1, VASH1, MX2, TMCO4, ZNF319, DLG4, DYRK2, SEZ6L2, DRAM1, CD55, PTCHD4, SRD5A3, NOX1, N4BP2L1, H2BC12, MGAT3, CYP27A1, OPN3, CRYM, CD74, SPOCK2, MANSC1, SEMA3E, PROC, CSGALNACT1, SOBP, TRIB2, CYP24A1, CHL1, MAP3K5, TMC5, LRMDA, PRSS12, VMO1, FRAS1, SELENOP, PON2, CYB561A3, FILIP1L, FAM107A, S1PR1, PLAAT3, LHFPL2, CDH6, RAB37, MEGF8, CLEC7A, SUSD1, IGFBP7, RTL6

Column: iovs-65-12-40_s003.xlsx-LSC_higherthan_CEC-SYMBOL
Genes (1148): MYH15, PMFBP1, RAET1L, ABTB3, FANCE, MAL, PPP1R13L, ARID3A, CARD10, SCNN1G, PNP, CYP4F22, ESCO2, TTLL11, SH3RF3, KPNA2, CRNN, AHNAK, ROR1, RPL14, PHF19, SETBP1, CDK1, HMGB2, SERTAD2, GJB5, POLE, OVOL1, RAET1G, FABP5, SPRR2E, HES1, IRAG1, KLC3, EGLN3, CAVIN3, CLIC3, KRT1, POC1A, A2ML1, DIAPH3, TEAD4, PFKP, PKP2, GPC3, EVA1B, ZNF185, BNIPL, C8orf58, FHOD1, SBSN, ERO1A, MTHFD2L, SLFN11, NR1D1, AURKB, TICRR, MTBP, CDC45, BRCA1, COL5A3, RAP1GAP2, ARHGEF39, EMP3, MYBL2, MEOX1, EBP, IGFL2, SLC44A2, ARHGAP29, SPAG4, PRDM1, GPI, UPP1, SPRR1B, CEP15, MFAP5, FANCI, CIP2A, MARCO, ASPM, MXD3, ZBED2, NOS1, ENTPD2, IER2, KRT3, KLK8, STX2, ASNS, CYB5R2, DTYMK, CWH43, FOXQ1, RASA2, TIPE1, LIPN, SACK1G, KIF14, POLA2, ADD2, LMO7, ATF3, TSPAN5, TNNI2, ITGA5, NYAP1, PRODH, CLDN17, PNCK, TMSB10, CDCA8, RMI2, ARHGEF1, CENPA, TPD52, EDN1, FLRT3, DSCAM, SCNN1B, CKAP2L, GOLGA7B, VDAC1, COX7A1, MNMIP1, CSTA, MSMO1, VIM, CLCF1, SPINK6, CCNB2, OXSR1, KIF2C, NTM, CDCA2, HLF, EXOSC9, HAS1, CKMT1B, PYCR1, TUFT1, RACGAP1, TK1, DKK4, RND3, TPRG1, EMP1, STC2, BUB1, LGALS7, SH2D2A, EXOSC8, JPH2, EGF, KIFC1, CCNB1, FOS, NPTX1, CENPI, DEPDC1B, ERCC6L, TYRO3, PDK1, ZFP36, CYP27B1, HR, EEF1B2, HES5, RNF223, FGFBP1, AHCY, ECT2, NEK2, SLC7A1, EPB41L3, TIPARP, NUSAP1, CAPRIN2, NLRP10, EGR3, IL1B, TMPRSS11B, ERRFI1, UBE2T, NCAPH2, NCOR2, CYB5R1, SFR1, KLF9, KDM7A, CCN1, CA2, CEMIP, PLK1, MAP4K4, SACK1D, SYDE1, POLD2, PBK, NOCT, NGEF, TSPAN4, KLK5, NUDT1, TIPE3, GPRIN1, SPC25, DDX39A, TMEM184A, DRAP1, SMTN, POLQ, TCF19, CEP128, IL6, TUBB2A, TFCP2L1, GLB1L3, TNNT2, VRK1, EDN2, PAX9, RFC4, HMMR, CDK5R1, STC1, GAPDH, HMGN2, NENF, HROB, CDKN2D, MKNK2, NPM1, HOPX, TEDC1, NRG1, DONSON, TICAM1, CENPK, JUN, MCM7, PLEC, PRNP, CKB, CCN2, POLE4, TROAP, FUS, HPRT1, RPL18, LMNB1, IGF2, CAMK4, KLK12, PERM1, PIF1, TBX3, DMKN, ABCG2, CD164L2, PDCD5, PDLIM2, DNAH11, S100A2, ACLY, CDCA4, MSN, ANGPTL4, CDCA5, MIMS1, SMPDL3A, GALNT18, LCE3E, ALDH3B2, BAMBI, PNRC1, KDM3A, APLN, TPX2, RPL21, OTOP2, AKR1B10, IL36G, PMAIP1, KLK7, EML1, WDR62, ADAMTS6, DPYSL2, PMP22, FANCD2, PLEK2, EPB41L4B, VEGFA, PRSS3, POU3F1, DYSF, CDC6, RAET1E, NRN1, DBF4B, SLC6A11, SAPCD2, FAM111B, KCTD9, KIF4A, GNPNAT1, SPAG5, AMOTL2, CDH4, ABI3BP, MCF2, ETV4, RPS21, VWF, CPA4, NCAPG2, ALDH1L2, ITGBL1, PPP1R3C, EGR1, ULBP1, MUC22, FXYD5, CDCA7, MPP1, COBL, BNC2, FANCA, FAM89A, LYPD3, LPAR5, ENO1, PPP1R15A, ATG16L2, ARHGAP30, GINS1, GJB4, CDH23, RPS2, SPINK5, NEIL3, CBX2, PGK1, JMJD6, AXL, CBLC, LMNB2, KRT5, SCG5, RFC5, RNF39, TRIM9, KLK10, PAG1, SERPINE1, CRYBG2, DKK1, CDC20, UAP1, XRCC3, RPL39L, TRIM7, SERPINB8, NCAPH, EGFL7, BLVRB, KANK1, C12orf75, ANKRD37, GREM1, PCSK9, NPR3, RPS8, USP1, CDHR1, OSBPL6, KLK13, DDIAS, GJC1, SKP2, ANKZF1, SCEL, SLC8A1, DEPDC1, KCNK12, KCTD11, TRIB3, KIF23, NUF2, DPF1, HJURP, RPL22L1, ABLIM2, EVPL, AURKA, RRM1, PLA2G3, ANXA8L1, CENPU, ACAP1, RGS4, HNRNPA1, NT5C, CDKN2C, HYAL1, FOXM1, KCTD15, COL1A1, RAD51AP1, CAVIN1, PLD5, SLC1A4, POP1, EIF4EBP1, SPDL1, RUMY2, TAGLN3, NR4A1, CAMK2N1, RNASEH2A, CENPN, PXN, LYPD5, CCNE2, ALS2CL, CAPNS2, CLSPN, CAV1, BHLHE40, SH3GL3, LIPK, NHSL1, SLAMF9, FSTL3, TIPIN, CENPM, ACOT7, CFL2, HMGA1, GDPD2, SLURP1, KLF4, ARHGAP33, FDFT1, ATAD5, ALDOC, RPLP0, ZNF750, IDH2, BDH1, SNCB, MCM2, MELK, SPRR1A, KCNQ3, HIP1, UCHL5, RASA3, CYP51A1, SPC24, CNFN, FAM219A, FOXN2, MYBL1, TUBGCP5, GSDMA, SLC16A3, BPIFC, SMYD2, LGALS7B, TMEM40, RPL12, FLNB, NCAPD2, HILPDA, EGLN1, RRAD, DDX21, PTTG1, DLC1, LYAR, SNRPB, VSIG1, LY6K, PSMC3IP, MT2A, PLAUR, SOWAHC, CHAF1B, PGAM1, WEE1, CSRP2, GADD45B, ID4, NCKIPSD, DHFR, IRX4, HMGCS1, METRNL, IL33R, MAP2K1, FBXO5, RPS13, KRT6C, EMP2, CD86, CITED2, PTPRB, C18orf54, TH, GAS2L3, TACC3, PTGS2, DEGS1, CSPG4, CDA, ELOVL4, PPP1R14B, PRXL2C, WSB1, VIT, DSG1, IVL, SHMT2, ZNF395, ARTN, PFKFB4, NXPH4, GLI2, CA9, PAICS, SQLE, NAGS, DSG3, GRHL3, UBE2S, LDHA, PHACTR3, RGS16, DLGAP5, CEACAM19, ADAP2, TMEM79, RNH1, AHDC1, ODC1, ZNF732, ALOX15B, MAP2, PALD1, WDHD1, RTKN, GPR15LG, RGS20, HAUS4, CENPH, CORO1A, MID1IP1, EPHB3, RBL1, KRT16, TREM1, MVD, AHNAK2, LAD1, ANKRD22, GLTP, UBE2C, SFRP1, HMGCR, ADAMTS14, IL36RN, ITGB3BP, FOXN1, QSOX1, SHCBP1, SACK1C, SFN, CDKN3, MAP1B, MYO19, SLC22A3, RAD51, KNL1, COXFA4L2, EXO1, CHEK1, S100A16, POLE2, LEP, EPN1, TRIP13, RAB3B, FBL, B3GNT5, DYNLL1, CALM3, FIRRM, NELL2, CKS2, RANBP1, CCDC18, MREG, XK, ZDHHC18, GBP6, UNC93A, KNSTRN, ERCC1, ALDOA, ANPEP, H2AZ1, CXCR1, PCP4L1, GYS1, TRAF3IP3, TMPRSS11E, AIF1L, ASF1B, MT1F, H2AX, PPP2R2C, CALB1, DSG4, HLA-G, SPRR2A, KIF11, LBR, MT1X, AGPAT5, SUGCT, PPL, BNIP3L, ARRDC4, SMC4, JUNB, MCM10, CENPQ, NDRG1, WDR76, RPS16, FOSL1, TNFRSF25, GJA4, MGLL, ZNF367, ATAD2, TOP2A, MIDEAS, ECM1, VSIG8, AUNIP, DSC1, ID2, PSAT1, C5orf34, ADRB2, KRTDAP, UHRF1, ORC6, FKBP5, PITPNM3, DIPK2A, TMPO, SOX15, PARPBP, IL24, RAD54L, CSTB, CHML, SERPINB7, LGALSL, RRM2, IFFO2, FHL1, RPS3, SUV39H1, PITPNC1, TCOF1, IRF2BP2, ALOX12B, IER3, GRIA3, WDFY2, KIF20B, DTL, FASN, TMPRSS11F, RPS6KA4, CFAP20DC, PKP3, PLK3, SERPINB5, ITPRIP, CPS1, CEP135, TNS4, KRT17, P4HA2, TIMP3, TXN, SLC2A3, BARD1, TUBA1B, PGLYRP3, PLCD4, SH3KBP1, CENPE, LMNA, RECQL4, ABLIM1, HMGA2, ZWINT, HPSE, FAM43A, SH3BGRL3, PRIMA1, PNLIPRP3, UCN2, THBD, ARHGDIA, RGS2, SPRR3, STAMBPL1, INHBA, BORA, TECR, TUBA4A, MMRN2, MTHFD2, PGF, PFKFB3, TMEM97, MCM3, MXI1, AK4, EDAR, FAM131C, CCNF, CCDC85B, MT1E, GJB3, CERS3, CDT1, HK2, ADM, ARHGAP19, IL22RA1, PROCR, KCNMA1, TM4SF1, HASPIN, FAM241A, PUS7, SH2D5, S100A14, KLK11, GLDC, TNFAIP3, KLF2, GADD45A, E2F8, SLK, LRP8, ZWILCH, DLX2, MAP3K20, KRT76, CLDN4, PIM1, ACTB, CIT, HIF3A, SLC7A11, TGFA, FSCN1, RPSA, FDPS, KIF20A, ARHGAP11A, ITPKC, PER1, EIF5A, FOSB, BNC1, PLCXD1, AOC1, DBF4, DMC1, CKS1B, IMPDH1, KLF7, PLD2, CEP55, BNIP3, PIMREG, NAV3, ANO4, MYADM, ACAT2, SEMA7A, MMP3, KRT6A, NRARP, MCM5, GINS4, MCUB, AMPD3, ABCC9, TMEM154, CCDC15, TNXB, UCK2, PKP1, POF1B, PSRC1, FARSB, CD99, FGF5, DNA2, MOB3A, KIF18A, SDR9C7, SPRY4, CA12, C1orf74, TGM1, IL1R2, H1-0, KRT31, SLAMF7, RUMY4, SERPINE2, MAPK15, CDC7, PRC1, ATAD3B, ZYG11A, SLIT2, HAUS5, NLN, PHGDH, IQGAP3, RPSA2, SYBU, CES2, GJB2, PCBP4, OIP5, NR4A3, WNT3, TXNDC17, BIRC5, LRRC59, ROBO4, RFLNB, MAP3K7CL, EPHA8, GJB6, TMCC3, VGLL1, PA2G4, TSC22D2, CTNNBIP1, P2RY1, RDH13, CDH16, OTOP3, BCL11B, JPT1, LOXL2, MYC, GTSE1, CCNA2, PLK4, CYP2C18, ORC1, DSC2, COL6A2, INSYN1, ADH7, NIPAL1, TRPV3, ADCY3, TRAIP, MVK, CCBE1, CMSS1, EXOSC2, LDLR, PRELID2, NSD2, DTD1, SDC4, KDELR3, KLF8, KNTC1, FEN1, EPB41L2, TAF1D, ITGB7, PKMYT1, SLC2A1, SLC20A1, ZGRF1, DSCC1, CCDC150, NUAK2, NR4A2, CHAF1A, BCL2L12, SPRR2D, CDCA3, CASP14, TCAF2, EME1, SPRYD7, UPK1B, ANKRD29, RTN4RL1, SGO2, CRCT1, F2RL1, BCAR3, NCAPG, DSP, HELLS, INSIG1, FST, CDC25C, SNRPA, GINS2, GGH, RGS10, KRT9, CDK2, TUBB4B, ZFP36L2, RAB3D, CENPO, KIF24, RFC3, CENPF, CDC42EP1, TTK, CREG2, PYGL, PRSS27, FERMT1, SULT2B1, HERC3, MASTL, KRT6B, IL20RB, TAGLN2, MPRIP, CPVL, PYGB, NID2, PTHLH, MCM6, SMS, MZT2A, ASB2, AFAP1L1, TPM3, NLRX1, IDI1, DDIT4, CDC25A, MCM4, MAL2, IGSF3, LTB4R, MRTO4, ADCY7, ANP32B, TONSL, NUMBL, NLGN4X, ZC3HAV1L, SHISA9, CXCL14, SERPINB2, LPIN3, SLC16A6, CHTF18, STEAP1B, BRCA2, ETS1, RBM3, E2F7, STAC, BRI3BP, BRIP1, SCD, PPAT, STMN1, MT1G, ADISSP, ALK, DNMT1, LPAR3, PCLAF, ITGA6, DUSP5, CIART, RPS5, KIF22, CYSRT1, LGALS1, ENDOU, ESPL1, CDCA7L, DHCR7, SLC10A6, DLK2, PLCD1, INO80C, TUBB6, MMAB, PPARD, YWHAQ, NEURL1B, ASL, KLF6, GPSM2, CYP4F3, KIF15, KPRP, NMU, IGSF9, TUBA1C, ATAD3A, SPINK7, SDC1, SLC25A25, PAQR5, PINX1, TNNT1, PAQR6, SERPINB10, GRHL1, LRRFIP2, ADAM8, MUC15, EGR2, PLAGL1, SLC6A8, ANXA1, NEK7, AOX1, RAD18, WDR54, ARL5B, MAP3K8, KRT27, IL6R, BLM, GAS7, POLR3G, HCAR2, RNF141, LRRC8C, ANO1, PIGA, IL1A, SPTSSB, CEBPD, NDC80, TGFBI, SERPINB13, TPI1, BTG2, MKI67, EZH2, DIAPH1, HCAR3, MND1, SKA1, ARHGAP11B, MNT, ENO2, PLEKHN1, SORBS3, ASCL2, JUP, COTL1, TOMM40, SGO1, RNF222, ARLN, CD69, NT5E, KRT14, BUB1B, MTSS1, COQ3, SKA3, GNB4, SLC16A1, HSPD1, SLC16A9, MAP3K6, PLEKHG5, RPL11, RHOB, BOP1, MAB21L1, KRT24, CCNA1, ADRA1B, E2F1, GDPD3, RAB38, MTFR2, FAM162A, CSRNP1, LY6G6C, KIF18B, PAQR4, PPFIA4, HES2, DUSP1, ACSS2, PCK2, SIAH2, APCDD1, P4HA1, SEMA4B, PTGER4, DUSP14, SEC61G, PRR11, NKPD1, CNTFR, RFC2, XRCC2, PLP2, INCENP, MAD2L1, TLN2, MALL, SEPTIN5, ALOXE3, ETHE1, ANLN
